Gene lists read by software from the paper's tables and supplementary files (Rummagene). Names were converted to human gene symbols, whatever the organism studied; row order is not kept.

Genes (22): ATOH1, ATP5F1E, CDC42SE1, CNPY1, DMBX1, EFNA5, EN1, EN2, FGF8, FOXP4, GBX2, HES5, IL17RD, ISM1, OTX1, OTX2, PA2G4, PRDX2, SDC4, WNT1, WNT3, WNT3A
Column: NIHMS2019534-supplement-1.pdf-14-Unnamed_0

Genes (22): ATOH1, CXCL14, DMBX1, EFNA5, EN1, EN2, FGF8, FLRT3, FOXP4, GBX2, HES5, IL17RD, ISM1, OTX1, OTX2, PAX2, PAX5, PTF1A, SALL1, WNT1, WNT3, WNT3A
Column: NIHMS2019534-supplement-1.pdf-14-Unnamed_1

Genes (51): ATOH1, ATP5F1E, BRD2, CA8, CALM1, CBLN3, CDC42SE1, CHCHD10, CLDN4, CNPY1, CXCL14, DMBX1, EFNA5, EN1, EN2, EPDR1, ETV4, ETV5, FGF8, FLRT3, FOXP4, GAD1, GAD2, GBX1, GBX2, GRHL2, HES5, IL17RD, ISM1, LMX1B, NEUROD1, OTX1, OTX2, PA2G4, PAX2, PAX5, POU5F1, PRDX2, PVALB, SALL1, SDC4, SLC17A7, SPRY4, TIMM8B, TKT, WNT1, WNT10B, WNT3, WNT3A, ZIC1, ZIC3
Column: NIHMS2019534-supplement-1.pdf-15-Unnamed_0

Genes (53): ATOH1, ATP5F1E, BRD2, CA8, CBLN3, CDC42SE1, CHCHD10, CLDN4, CNPY1, CXCL14, DMBX1, EFNA5, EN1, EN2, EPDR1, ETV4, ETV5, FGF8, FLRT3, FOXL2, FOXP4, GAD1, GAD2, GBX1, GBX2, GRHL2, HES5, IL17RD, ISM1, LMX1B, NEUROD1, OTX1, OTX2, PA2G4, PAX2, PAX5, PAX8, POU5F1, PRDX2, PTF1A, PVALB, SALL1, SDC4, SLC17A7, SPRY4, TIMM8B, TKT, WNT1, WNT10B, WNT3, WNT3A, ZIC1, ZIC2
Column: NIHMS2019534-supplement-1.pdf-15-Unnamed_1

Genes (51): ACLY, ADCYAP1, ARHGEF1, ATP1B1, BDNF, CALB2, CALM2, CAMK2N1, CBLN1, CBLN2, DDIT3, DRGX, EGR2, ESRRB, EYA1, FNDC4, FOXD3, FOXP4, FSTL5, GBX2, GRM5, HMX2, HPCAL4, HUNK, IRX1, IRX2, IRX4, KCTD12, LMO3, LMX1B, MAFB, MYCN, NANOS1, NR2F1, NRGN, NRN1, NTNG1, OLFM3, PIK3R3, PITX2, PKIB, POU4F1, PPP1R1C, PTGER4, QDPR, R3HDM1, RARA, RORA, RPRM, SHOX2, SLC17A6
Column: NIHMS2019534-supplement-1.pdf-18-Human_homologs

Genes (5): TFAP2A, TFAP2B, TLX2, TLX3, VAV3
Column: NIHMS2019534-supplement-1.pdf-19-SOX4

Paper: PMC11404834
